Paper: PMC8009863
Gene lists read by software from the paper's tables and supplementary files (Rummagene). Names were converted to human gene symbols, whatever the organism studied; row order is not kept.

Column: v1.xml-Table_1-Gene
Genes (5): ANGPT1 ANGPT2 PECAM1 FLT1 GAPDH
